Source: Rummagene, which extracts columns of genes from supplementary tables. Genes are given as human symbols even where the study used another organism, and not in the table's order.

Genes (5): ACE2 CFTR KRT19 SCTR TMPRSS2
Column: 41598_2022_9306_MOESM1_ESM.docx-0-Antigen
Caption: that cholangiocytes were the major cell type in the liver organoids (Figs. 1C and **S1**)  Supplementary Information

Paper: PMC8965546
